Gene lists read by software from the paper's tables and supplementary files (Rummagene). Names were converted to human gene symbols, whatever the organism studied; row order is not kept.

Genes (11): ARG1, CD86, FGF13, GAPDH, IFNA2, IL6, IRF7, PPARGC1A, SOCS3, TAC1, TFAM
Column: NRR-20-2361.nxml-Table_1-Primer_name

Paper: PMC11759022
